Gene lists read by software from the paper's tables and supplementary files (Rummagene). Names were converted to human gene symbols, whatever the organism studied; row order is not kept.

Genes (23): MTCP1 TFE3 PTCH1 CYLD NOTCH2 PSIP1 CREBBP GPC5 VHL ATRX ZMYM2 FANCA KMT2C EXT2 PTPRD CHD2 NONO PBRM1 MDM2 DDX6 ZMYM3 MUC1 CREB3L2
Column: 12885_2024_12956_MOESM1_ESM.xlsx-Supplementary_Datasets_3-Supplementary_Dataset_3_Hypermethylated_genes_which_are_annotated_in_Cancer_Gene_Census_CGC_database; 12885_2024_12956_MOESM1_ESM.xlsx-Supplementary_Datasets_3-Unnamed_20

Genes (6): FGFR1 TFE3 NUP98 FUS IGH TRA
Column: 12885_2024_12956_MOESM1_ESM.xlsx-Supplementary_Datasets_3-Unnamed_16

Genes (72): RBM10 CIC NTRK3 HOXC11 BCOR KDM5A MSH6 N4BP2 AR MLLT1 ARHGAP26 SMARCE1 PBX1 EIF1AX BCR CHD2 ATIC LCP1 ABL1 CCND1 KAT6A NCOA4 IL7R LIFR MECOM CANT1 ERCC5 RNF213 NUMA1 KDR ERCC4 SETBP1 PLCG1 FAT4 RANBP2 THRAP3 MAP3K13 POLE MGMT TMPRSS2 ASXL2 GNA11 CHCHD7 MLLT3 CTCF RARA NOTCH1 SPEN ARID1B NCOA1 FGFR1 DDIT3 RAC1 CDH11 WWTR1 EPAS1 DDX10 SETD2 SRGAP3 ZEB1 TGFBR2 CDH1 NR4A3 KMT2A MSI2 TRIP11 NOTCH2 NSD2 CCNB1IP1 USP8 PRDM16 SET
Column: 12885_2024_12956_MOESM1_ESM.xlsx-Supplementary_Datasets_4-Supplementary_Dataset_4_Hypomethylated_genes_which_are_annotated_in_Cancer_Gene_Census_CGC_database; 12885_2024_12956_MOESM1_ESM.xlsx-Supplementary_Datasets_4-Unnamed_20

Genes (19): MECOM KMT2A HOXA9 NUP214 RARA PDGFRB ETV6 ETV4 PLAG1 IGH CAMTA1 RAF1 RET USP6 HMGA2 PAX3 BCL6 ALK NUP98
Column: 12885_2024_12956_MOESM1_ESM.xlsx-Supplementary_Datasets_4-Unnamed_16

Genes (8): FAT4 PBX1 NOTCH1 FGFR1 CDH11 MGMT GNA11 NTRK3
Column: 12885_2024_12956_MOESM1_ESM.xlsx-Supplementary_Datasets_4-Unnamed_21

Paper: PMC11438101
